Paper: PMC5618531
Gene lists read by software from the paper's tables and supplementary files (Rummagene). Names were converted to human gene symbols, whatever the organism studied; row order is not kept.

Column: ijms-18-01882.nxml--Gene
Caption: anhydrase 1 (CA1; F/C −1.398), Prothrombin (F2; F/C +1.498), and Clusterin (CLU; F/C +1.267) (**Table 1**)  Proteins identified by matrix-assisted laser desorption/ionization followed by time-of-flight mass spectrometry (MALDI-TOF)CATCA1APOEALBPGK1C1QBCLUGAPDHF2C1QA
Genes (10): ALB, APOE, C1QA, C1QB, CA1, CAT, CLU, F2, GAPDH, PGK1
